Paper: PMC13674661
Gene lists read by software from the paper's tables and supplementary files (Rummagene). Names were converted to human gene symbols, whatever the organism studied; row order is not kept.

Column: tvst-15-10-11_s003.xlsx-SNP_annotation-snp_conseq_gene
Genes (60): AK8, BARD1, CBFA2T3, CDC14A, CHRM3, COL17A1, DLG2, ELMO1, EPHB2, EXT2, EYA2, FAM81A, FGF12, GCNT1, GRID2, GRM7, HAAO, HEMK2, INO80, JRKL, KCNK10, KDM4C, KIRREL1, LARGE1, LIPC, LRCH1, LSAMP, MAMDC2, MAML2, MYH13, MYT1L, NALF1, NLGN1, OXER1, OXNAD1, PCDH1, PDILT, PLAUR, PLIN1, PLXNC1, PTPRD, PTPRM, RAPGEF1, RBFOX3, RGS20, SF1, SLAMF1, SLC1A6, SLC45A3, SMC5, SOX6, SSUH2, STAU2, STN1, SYMPK, SYNDIG1, TAFA2, TSPAN9, WWOX, ZBTB7C

Column: tvst-15-10-11_s003.xlsx-SNP_annotation-eqtl
Genes (12): ACADM, AP1M2, BARD1, CCDC82, CDC14A, COQ8A, DMPK, HAAO, MAP3K7CL, MRPS9, PM20D1, RTF1

Column: tvst-15-10-11_s003.xlsx-SNP_annotation-positional_mapping
Genes (111): ABCB9, ACVR2A, AK8, ALCAM, ARAP2, ARID1B, BARD1, BICRA, CDC42BPA, CDC42EP3, CDC5L, CELF2, CHRM3, CNTN6, COL17A1, CPEB2, CYP39A1, DCLK3, DGKB, DLG2, DPP9, DRC11, ELMO1, ENTPD3, ENTREP2, EPHB2, EXT2, EYA2, FAM241B, FAM81A, FGF12, FSTL5, GALNTL6, GAREM1, GCNT1, GRID2, GRM7, HEMK2, HRH2, HS2ST1, IER5L, IGSF11, INO80, IQGAP2, IRX4, KCNK10, KCTD1, KDM4C, KIRREL1, KIT, LARGE1, LINGO2, LIPC, LRCH1, LY86, MAF, MAGI3, MAMDC2, MAST4, MC3R, MTUS2, MYH13, MYT1L, NALF1, NLGN1, NOS1AP, NRG1, NTF3, OTUD7A, PAPSS1, PCDH1, PDGFD, PLET1, PLXNC1, PPP1R3B, PRDM1, PRUNE2, PTPRD, PTPRM, QKI, RAPGEF1, RBFOX3, RGS18, RGS20, SLAMF1, SLC45A3, SMC5, SNAP25, SOX6, SPTLC3, SSUH2, STAU2, STN1, SVIL, SYNDIG1, TAFA2, TBX5, TCIM, TFEC, TNFSF10, TNS3, TSPAN9, TUSC3, USP38, VSTM2A, WWOX, WWTR1, ZBTB7C, ZNF217, ZNF462, ZP4

Column: tvst-15-10-11_s003.xlsx-SNP_annotation-geneList
Genes (124): ABCB9, ACADM, ACVR2A, AK8, ALCAM, AP1M2, ARAP2, ARID1B, BARD1, BICRA, CBFA2T3, CDC14A, CDC42BPA, CDC42EP3, CDC5L, CELF2, CHRM3, CNTN6, COL17A1, COQ8A, CPEB2, CYP39A1, DCLK3, DGKB, DLG2, DMPK, DPP9, DRC11, ELMO1, ENTREP2, EPHB2, EXT2, EYA2, FAM241B, FAM81A, FGF12, FSTL5, GALNTL6, GAREM1, GCNT1, GRID2, GRM7, HAAO, HEMK2, HS2ST1, IER5L, INO80, IQGAP2, IRX4, KCNK10, KCTD1, KDM4C, KIRREL1, KIT, LARGE1, LINGO2, LIPC, LRCH1, LY86, MAF, MAGI3, MAMDC2, MAST4, MC3R, MRPS9, MTUS2, MYH13, MYT1L, NALF1, NINJ2, NLGN1, NOS1AP, NRG1, NTF3, OTUD7A, OXNAD1, PAPSS1, PCDH1, PDGFD, PDILT, PLAUR, PLET1, PLIN1, PLXNC1, PPP1R3B, PRDM1, PRUNE2, PTPRD, PTPRM, QKI, RAPGEF1, RBFOX3, RGS18, RGS20, RTF1, SF1, SLAMF1, SLC1A6, SLC45A3, SMC5, SOX6, SPTLC3, SSUH2, STAU2, STN1, SVIL, SYMPK, SYNDIG1, TAFA2, TBX5, TCIM, TFEC, TNFSF10, TNS3, TSPAN9, TUSC3, USP38, VSTM2A, WWOX, WWTR1, ZBTB7C, ZNF217, ZNF462, ZP4
